Paper: PMC4706171
Gene lists read by software from the paper's tables and supplementary files (Rummagene). Names were converted to human gene symbols, whatever the organism studied; row order is not kept.

Column: v1.xml-Table_1-Symbol
Genes (81): CSF3, ICAM1, IRAK1, AGT, EGR1, IKBKE, TNFAIP3, IKBKB, TNFSF10, RHOA, CXCL8, AKT1, TNFRSF10A, SLC44A2, IL10, IFNG, IL1A, REL, FADD, LTBR, RAF1, CD27, TNFRSF10B, HTR2B, IL1B, TNF, TRADD, FASLG, RIPK1, IL1R1, NOD1, RELB, IKBKG, TLR3, CD40, TNFSF14, ELK1, CSF2, IFNB1, IRAK2, MYD88, TRIM13, EDARADD, CASP1, SLC20A1, LPAR1, LTA, CASP8, TLR7, CCL2, MALT1, MAP3K1, TMED4, TLR2, TICAM1, JUN, HMOX1, GJA1, IL6, TNFRSF1A, TICAM2, BIRC2, F2R, PPM1A, ATF1, TLR9, CHUK, STAT1, TBK1, RELA, TLR1, TLR6, NLRP12, IFNA1, BCL3, CFLAR, CFB, BCL10, FOS, TLR8, TLR4
